Gene lists read by software from the paper's tables and supplementary files (Rummagene). Names were converted to human gene symbols, whatever the organism studied; row order is not kept.

Genes (812): PCP4, DLC1, GABRB2, CAMKK1, GRM5, NCKAP1, FNBP1, IRS2, ECPAS, CLIC4, DYNLL1, AKAP11, CCDC85B, TBC1D1, LUZP2, SPOCK2, LRRTM1, PITPNC1, CARMIL2, RAMP1, DAAM2, FGFR3, THY1, WFS1, KCTD16, CIRBP, WIF1, WIPF3, CRYAB, KLHL2, SYT5, NPTN, JPH3, ITPKB, CLMP, PTPRA, ERMN, SH3RF1, CPLX1, TCEAL5, AIF1L, C1QL2, INF2, MINK1, B3GALT2, CCSER1, HSPB8, EDIL3, PRMT2, LRRC8B, NPTXR, SEPTIN8, RHOBTB3, ACTR3, PKDCC, FBXL16, STMN3, PCDH11Y, DOCK5, CEP126, RPL32, C10orf90, CNIH2, IL1RAPL1, CADM4, TSC22D1, PIK3R2, REPS2, EFHD2, NOS1AP, LDHA, ELOVL1, METRN, STC2, SEMA6B, CCBE1, PCDH19, ATP5MJ, NDRG1, DLG4, EZR, ALCAM, ELMO1, ADAM11, RNASE1, EXTL3, PRICKLE2, MOBP, KIF1C, RTN4R, ERBB3, SPARCL1, TAGLN, PMP22, MAP4K4, ATP6AP2, PHLDB1, PLLP, GALNT17, MAN1A1, ULK1, FGF1, ACTR3B, USP54, IL12RB2, CARNS1, SCYL1, BAIAP2, NUP93, C2CD2L, LRRTM4, ABRACL, TBCA, TMEM181, RGS4, PTGDS, PTPN13, PLEKHH1, VWA1, TPM1, MMP17, WDR47, CALM3, BEX2, COL5A2, COL4A5, PTMS, PRXL2A, SNCB, DPYSL2, INA, MYL6, SLC30A3, PCBP4, PIP4K2A, DDAH1, HSPH1, ABI1, LDOC1, SLC17A7, RPL30, MBP, MTHFD1, RAB3B, COPS9, MTURN, MAGEH1, TP53INP2, MICAL2, AKIRIN2, PAQR6, AGAP2, TTYH2, KCNIP2, SCN2A, UGT8, RPS12, ABCA2, GPX3, TAFA1, RTN4RL1, FN1, NSG1, LPGAT1, DOK6, PCSK6, TSHZ2, CADM3, GSN, MYL12B, PTGER3, SNCG, ERBIN, VAT1L, SLC8A2, RPH3A, SCARB2, PRKCA, TXNIP, BCAT1, VCAN, ALDOA, KCNH3, ALPK1, ANKRD33B, PLP1, PALM2AKAP2, CAMK2G, ZNF385B, IDH3G, TSPAN7, SLC60A1, CNP, ARPC1A, MAPK4, FGF12, HEPACAM, PTPRN, TMOD1, TOMM34, ACTR2, PRNP, FNDC1, GRIN2B, RAPGEF5, CYFIP2, SLITRK4, CNKSR2, TIMP2, HTR2A, WWOX, DCLK1, LRRC7, FA2H, WASF1, PELI1, HAPLN2, PPP1R16B, TLE4, NENF, DPP10, GFAP, EEF1G, HBA2, FRMD5, NTNG1, MT2A, SYNPO, PTPRN2, SYT17, SYNPO2, OAZ1, CD9, HYCC1, LARGE1, CLDND1, PLEKHB1, SELENOW, TNRC6A, NSMF, PTPRT, LPAR1, AGAP1, DACH2, SLC38A2, RAPGEF3, ITGB8, MOB1B, GRIN1, UCHL1, BTBD3, MID1IP1, NCAM1, B4GALNT1, DIP2A, TOX, FRYL, PFN2, CNTN5, ARHGEF25, NEUROD2, MDH1, LGI3, GALNT18, GIT1, RDX, CCK, DIXDC1, TSPYL4, RPL27A, SLIT3, NUDCD3, GPR158, STMN1, SUB1, MX1, FGFR2, GABRA5, ASTN2, RUNDC3A, NEFH, SCD, NPAS3, CAMK4, SEZ6L, SEPTIN7, RIMS3, COQ8A, NECTIN1, KIT, BCAS1, ADGRL2, MADD, FBXL7, CTNNA1, WASL, OLFM1, CHPF, PCDH9, KCNJ3, TSPYL2, SCN3B, PLPPR2, CNIH3, HSPA6, AMER2, ZDHHC14, GLRX, TDRD9, MAPK1, ITM2B, STX1A, FRRS1L, ALB, MXI1, HMGCR, RPS29, RFTN2, SEMA3B, RSAD2, ATP8A1, CREB5, DSE, PLAAT3, LYPD1, BOK, RGS14, OLIG1, SPHKAP, PCDHGA1, PTK2B, APOC3, MT1E, CAMK2A, NCEH1, MEF2D, SYT13, TTLL7, OTULINL, UBE2E3, DGKH, MOB3B, YJEFN3, BBLN, LHFPL6, PLPPR4, CDH20, NEFL, EPM2A, NDUFC2-KCTD14, DLG1, MYRIP, CAMK1G, KAZN, PHYHIPL, IFIT3, GAB1, PXK, NT5DC3, ISG15, MAST3, ARF1, DPY19L1, KCNQ2, PNO1, CCND2, HSPA2, BIN1, CRACDL, GRIN2A, TBR1, PDXK, WDR1, NR3C2, PET100, SERTM1, CPNE8, MCTP1, GRIK1, TMEM144, RPS11, DLG3, EFNA3, SEMA3E, AQP4, ARNT2, GRIA1, ARHGEF3, NME1, NDFIP2, LAMP2, UBE2QL1, SHISA7, EPHA4, RPL8, TNS1, RPL13A, FUT9, PCSK1N, ZBTB18, ANKRD40, APOD, SYNPR, TUBB2B, ARPC5, TEX2, KANK1, C1orf216, SSBP4, FBXL18, SLC48A1, SYNE1, PPP1R14A, ICAM5, CACNG3, RPS4X, DYRK2, ATP1A1, CDH18, RPS6KA2, CNTN2, OCIAD1, HHIP, HS6ST3, CALM2, SOWAHA, PLD3, TMEM130, CLIC6, CAMK1, GAPDH, NNAT, CPLX2, PCDH8, CLSTN1, SMARCA1, GPRC5B, PAQR8, GABRG2, PGM2L1, RAP1GAP2, TF, CDC40, SPOCK3, PTPRU, GFRA1, NELL2, SLCO1A2, AK5, DOCK4, ADAM15, RNF220, ACTN1, MT1G, PPP2R2B, ALDOC, LANCL2, SUSD4, MET, CAMTA1, SLITRK5, ZCCHC12, HIP1, GFOD1, HBA1, PPFIBP1, COXFA4, ST18, GABRA3, PLK2, HS3ST4, LINGO1, CDK17, PSD3, RSPO3, LYPLA2, ITGB4, DGKZ, PPM1E, GPR162, MAL, ARHGEF9, TMSB4X, SCN8A, MRPS17, CERCAM, VSNL1, STUM, DOCK10, MARCKSL1, LMO4, PPP2R1A, DIP2B, ATE1, CHRNA4, ROGDI, PRUNE2, CDC50A, SEPTIN5, KIAA0319, STK39, DDX54, UNC5A, DPYSL3, TPPP, SORT1, NRN1, ST8SIA3, CEBPB, NDRG2, CDK18, MMD, FRMD4B, LIFR, STAC2, PAK3, QKI, ZNF189, PAPSS1, SMIM43, DTNB, NCKAP5, NAALADL2, IQSEC2, ZNF385D, ITFG1, MAPK10, ETV1, CALM1, SORCS1, ATL1, CTXN1, SMPD3, SLC6A7, ADGRB2, GLDN, SCRN1, ANKRD42, NAP1L5, VSTM2L, HPCA, ARRB2, SATB1, ITPR1, PKP2, NEUROD6, HRK, ASIC2, CAMTA2, BHLHE22, CTNNA3, TMX4, PHYHIP, ACTB, CLDN11, PMP2, SLC24A2, LHPP, H2AZ1, RAC1, RGL1, SHISA6, NFIC, GNAI2, SLC24A3, BEX1, ITPKA, FAM131A, CREG2, COX7A1, CFL1, KLF16, CCDC28A, RASSF2, CACNG8, PGAM1, NRXN3, ENPP2, FILIP1, GTF2IRD1, HLF, PHLPP1, CHGB, RBFOX1, BRINP3, LAPTM4B, B3GAT2, KIF3C, C2orf80, MAS1, ZNF536, SLITRK1, CABP1, OPALIN, ZCCHC24, NKX6-2, CEBPD, CSRP1, FGFR1, RHBDD2, EFHD1, SOX8, DTNA, GPR37, EVI2A, CX3CL1, CACNA1E, CAMK2B, RBP4, ARPC3, PLCL1, OXCT1, GRIA3, RPL13, LMBRD2, CD63, OTUB1, SLC12A2, ST6GALNAC5, STOML1, GPR83, CYP26B1, MYO10, C11orf87, NRIP3, MAP2K1, MT1F, ESRRG, OXR1, GPM6A, TSC22D4, GRINA, MYRF, CD24, FIBCD1, MAG, HSPA8, ARPC2, STXBP5L, DPP6, COX6C, SHTN1, ZMIZ1, CADPS2, NEDD4L, MRTFB, ATP6V1H, TCEAL1, DCLK2, SPOCK1, TMTC2, SUN2, QDPR, AHNAK, ERBB4, TUB, CACNB2, ENC1, PPP3CB, MPPED1, GRAMD1B, PGBD5, CCNI, RETREG1, NOVA1, OCIAD2, SNCA, KCNN2, SEPTIN4, CPT1C, ZFYVE27, ATP2A2, NFASC, KALRN, ELMOD1, SUMO2, BEX3, SERPINB9, LRRC4C, CARTPT, FKBP1B, PNCK, NCALD, CHN1, DUSP4, GJA1, TULP4, RGMA, ELAVL4, MTUS1, PRKCB, TMEM271, PDE8A, TSPYL1, NTRK3, RPRML, SHISA5, ABHD12, SMIM45, TESC, MAPRE3, FABP3, RCAN2, EPB41L3, HIPK2, RPS6, YWHAB, SCN1B, MFSD12, AKAP5, C14orf132, YWHAZ, PEX5L, CNR1, CABP7, NPY, IQSEC1, RIPOR2, ANKS1B, ATRNL1, PDPK1, TRAPPC6B, SEMA4D, KIAA1549L, NAGPA, APLNR, HSPA1B, MBOAT7, QSOX1, TFE3, PTPRD, SCN1A, RPS27, CAP2, SOX10, VAMP1, TMEM150C, NPTX2, EGR3, RFK, FOXK2, AGT, ABLIM1, SELENOP, KITLG, ATP6V0E2, KPNA2, CHRM1, FEZ1, MT1M, PSD, ACER3, FAM107B, CDK5R2, PIGN, ADCY1, SOD2, NFIA, RTN1, CTXND1, PI4KA, RGS7, GRIA2, KCNAB1, BAP1, FARP2, GABRB3, CNTN4, PPP3R1, EPHA5, SNN, SIK3, TENM2, JPH4, VIM, CAPZA2, S100B, SEMA5A, CD44, SLC44A1, PEA15, SH3D19, CNTNAP4, AJAP1, CNDP1, DDN, MAP4, BMPER, PPIA, MT3, CACNA2D1, B3GAT1, FHL1, PRKCE, NIPAL3, TOMM5, RAP2B, INPP5F, PPP3CA, ATP2B1, PRDX1, KL, CAMKV, RGS2, AKAP12, PCSK1, ADRA1D, PRKCG, FBXO34, GRM3, PLXNB1, AP1S2
Column: giag094_supplemental_file.xlsx-TableS4-Supplementary_Table_4_Specific_Expression_Genes_in_Sub_and_CA1_Regions

Genes (46): SOD2, HBA2, PLEKHH1, PCDH9, SNCG, SORCS1, ANKRD42, SLC44A1, VCAN, FBXL18, MBP, SERPINB9, PTPRD, IFIT3, WWOX, GABRG2, HBA1, SCD, IL1RAPL1, MAP4K4, MOBP, ISG15, TAGLN, SHISA5, CCND2, RPS27, NRXN3, PIGN, FRMD4B, CNP, FOXK2, OTULINL, APLNR, REPS2, NAALADL2, HIPK2, CARNS1, TUBB2B, CNTN5, DIP2B, GTF2IRD1, CTNNA3, FARP2, KAZN, MTURN, ADAM15
Column: giag094_supplemental_file.xlsx-TableS6-Supplementary_Table_6_Overlapping_Genes_Between_Sub-Specific_Markers_and_AD-Related_DEGs_in_Sub

Genes (38): PPP3CB, HSPA6, FABP3, PLPPR4, PFN2, SLC17A7, HSPH1, CAP2, ALB, ATP2B1, MBOAT7, FILIP1, NNAT, APOC3, COL5A2, HSPA1B, PRNP, CALM2, WASF1, RFK, UBE2E3, MET, YWHAZ, BHLHE22, NDFIP2, ATP2A2, SCN3B, NCKAP1, RTN1, CAPZA2, BBLN, CTXND1, HMGCR, NPTX2, NPTN, WASL, EPHA5, KLHL2
Column: giag094_supplemental_file.xlsx-TableS7-Supplementary_Table_7_Overlapping_Genes_Between_CA1-Specific_Markers_and_AD-Related_DEGs_in_CA1

Paper: PMC13674357
